Paper: PMC8564287
Source: Rummagene, which extracts columns of genes from supplementary tables. Genes are given as human symbols even where the study used another organism, and not in the table's order.

Column: fphar-12-732874.nxml--Gene_name
Caption: clustering as shown in Figure 8B. Among these DEPs, top 20 were shown in **Table1**  Top 20 of the common differentially expressed proteinsINSRRS100A11DUSP3NT5CANXA2LSM8MCM3WDR62CDC34ERG28HBA1PGK1VPS4BARSFCYP51A1TMEM109VTNGPIIGLV2-11ITIH2
Genes (19): ANXA2 ARSF CDC34 CYP51A1 DUSP3 ERG28 GPI HBA1 INSRR ITIH2 LSM8 MCM3 NT5C PGK1 S100A11 TMEM109 VPS4B VTN WDR62
